Paper: PMC12311512
Source: Rummagene, which extracts columns of genes from supplementary tables. Genes are given as human symbols even where the study used another organism, and not in the table's order.

Column: mmc3.xlsx-OE_VS_NC-Gene_Names
Genes (488): ABCA3 ABCB6 ABCC1 ABHD17A ABHD17B ACBD3 ACSL3 ADAM9 ADAR ADCY9 ADRM1 AHCY AHNAK AIMP1 AKR1B1 ALDOA ANKFY1 ANKRD13A ANP32E ANXA1 ANXA6 AP1AR AP2M1 ARL15 ARL6IP1 ARL6IP5 ARL8A ARL8B ASXL1 ATP11A ATP13A1 ATP1A1 ATP2B4 ATP2C1 ATP5PO ATP6V0A1 ATP6V0D1 ATP6V1E1 ATP7A ATP9A ATR ATXN3 AUP1 BAG2 BAG6 BCAP31 BET1L BIRC2 BIRC6 BTF3L4 BTN2A1 C3orf38 C5orf15 CACYBP CALCOCO2 CAVIN1 CBX3 CCDC50 CCDC71L CCT2 CCT3 CCT6A CCT7 CCT8 CD276 CD320 CD46 CDC42 CDC42SE1 CDC73 CDK5RAP3 CEP131 CFL1 CHIC2 CHP1 CLCN6 CLCN7 CLIC4 CLINT1 CLN3 CLPTM1 CLTC CMIP CNNM4 COPA COTL1 CSDE1 CTNND1 CYRIB DAG1 DCUN1D1 DDI2 DDX39A DDX5 DNAJB2 DNAJC13 ECI2 EEF2 EIF3A EIF4A1 ELAPOR2 ENO1 EP400 EPB41L2 EPHA2 ERH ESYT1 EZR F11R FADS2 FAF2 FANCD2 FAS FASN FBL FUNDC2 FYCO1 GABARAP GABARAPL2 GAPDH GGCX GINM1 GJA1 GMPS GNAI2 GNAS GNB1 GNB2 GNG12 GNG5 GOLGA7 GPAA1 GPRC5C GPX8 GSDME H1-0 H1-2 H1-3 H1-4 H2AC20 H2AJ H2AX H2BC13 H2BC14 H3-3A H4C1 HACD2 HARS2 HGS HK1 HLTF HMGA1 HNRNPA0 HNRNPA1 HNRNPA2B1 HNRNPC HNRNPF HNRNPH2 HNRNPH3 HNRNPK HNRNPL HNRNPM HNRNPR HNRNPU HSD17B11 HSP90AA1 HSP90AB1 HSPA4 HSPA8 HSPA9 HSPD1 HTRA2 HUWE1 IFNGR1 IGF2BP3 IL13RA1 ILF2 ILF3 IMPDH2 ITCH ITGA5 ITGB1 ITM2A ITM2B ITM2C JAK1 KCTD10 KIF5B KRT18 LAMTOR1 LAPTM4A LDHA LGALS8 LMNA LMNB1 LMNB2 LRRC59 LSS MACROH2A1 MACROH2A2 MAGED1 MAP3K7 MATR3 MCM6 MCOLN3 MFSD1 MGRN1 MIB1 MINDY1 MINDY2 MMP15 MORF4L1 MPZL1 MRPL50 MSH6 MSMO1 MSN MTX1 MYL6 MYO6 MYOF NAE1 NAP1L1 NCR3LG1 NDFIP1 NDFIP2 NDUFA8 NEDD4 NEDD8 NGLY1 NOB1 NOL9 NONO NOP56 NOP58 NPM1 NRSN2 NSFL1C NSUN2 NUCLEOLIN NUP107 NUP153 NUP155 NUP205 NUP85 NUP93 OGT ORAI2 OSTM1 OTUB1 PABPC1 PABPC4 PAICS PCBP1 PCBP2 PCDHAC2 PCLAF PCNA PDCD6IP PDIA4 PEX3 PFKP PFN1 PFN2 PGAM5 PGRMC2 PHGDH PI4K2A PIP4P2 PIP5K1A PKM PLCXD1 PLEKHH3 PLLP PML PPP2R1A PRDX6 PRKDC PSEN1 PSMA1 PSMA2 PSMA3 PSMA4 PSMA6 PSMB5 PSMB7 PSMC2 PSMC3 PSMC6 PSMD1 PSMD4 PSME3 PTBP1 PTK7 PTMA PTMS PTTG1IP RAB11FIP5 RAB1A RAB2A RABGEF1 RACGAP1 RAD23A RAD23B RAN RBBP4 RCN2 RDH10 RDH11 RDX REEP5 RHOA RHOB RNF114 RNF167 RNF168 RNF185 RNF5 RPL11 RPL15 RPL17 RPL18A RPL19 RPL23 RPL24 RPL28 RPL3 RPL30 RPL35A RPL4 RPL7A RPL9 RPN1 RPS10 RPS11 RPS12 RPS17 RPS18 RPS2 RPS20 RPS21 RPS23 RPS25 RPS27 RPS27A RPS3 RPS3A RPS4X RPS6 RPS7 RUVBL2 S100A10 S100A11 S100A4 SCAMP1 SCAMP2 SCAMP3 SDC2 SDC4 SERPINH1 SFPQ SFT2D2 SGTA SHARPIN SIDT2 SLC12A2 SLC12A4 SLC12A7 SLC16A1 SLC16A3 SLC17A7 SLC18B1 SLC19A1 SLC1A4 SLC1A5 SLC20A1 SLC20A2 SLC26A2 SLC26A6 SLC29A1 SLC2A1 SLC38A1 SLC38A12 SLC38A2 SLC38A4 SLC38A9 SLC39A6 SLC3A2 SLC43A2 SLC45A1 SLC46A1 SLC5A6 SLC7A1 SLC7A5 SLC9B2 SLCO4A1 SMAGP SMPD4 SNAP23 SND1 SON SP140L SPART SPECC1 SPTLC1 SQSTM1 SRPRB SRSF3 STAM2 STARD3 STEAP3 STOM STX12 STX4 STXBP3 SUMO2 SYNCRIP TAGLN TARDBP TBC1D17 TBCA TFRC TIMM8A TIMM8B TKT TM7SF3 TMBIM6 TMEM165 TMEM192 TMEM230 TMEM237 TMEM51 TMEM59 TMEM67 TMPO TMSB4X TMUB1 TMX1 TOLLIP TOM1 TOM1L1 TOM1L2 TOPORS TPD52 TPD52L2 TPI1 TPM1 TPM4 TRIM28 TRIM32 TRIP12 TSG101 TUBB TUBB4B TUFM TXNIP UBA1 UBAP1 UBE2D3 UBE2G2 UBE2N UIMC1 USP14 USP24 USP36 USP5 VAMP4 VAMP8 VCL VCP VDAC1 VDAC2 VDAC3 VIM VPS45 VTI1B WIZ WRNIP1 WWP1 XPC YWHAB YWHAE YWHAG YWHAQ YWHAZ ZDHHC13 ZDHHC20 ZFYVE28

Column: mmc3.xlsx-OE_VS_NC2-Gene_Names
Genes (281): AARS1 ABCC1 ABCC5 ACBD5 ADCY3 ADI1 ALDH3A2 ALDOA ANKRD54 ANXA1 ANXA5 ANXA6 AP1B1 AP2A2 APPL1 ARHGDIA ASPM ATIC ATL3 ATP11B ATP13A3 ATP1A1 ATP2B4 ATP5F1B ATP8A1 AUP1 BIRC6 CAD CALHM4 CAPN15 CAPN5 CAV1 CCDC50 CCT4 CCT6A CDC73 CDK9 CENPV CEP131 CEP55 CFL1 CGRRF1 CLDN1 CLINT1 COPA COPB1 COX6C CSDE1 CSPG4 CUL1 CYB5B DDX39A DHCR7 DLST DNAJA1 DNAJC1 DNAJC13 DPYSL4 ECI2 EEA1 EEF1G EIF2AK2 EIF2S1 ELAVL1 EPHA2 EPHX1 EPN1 EZR FAF2 FAM177A1 FASN FAT1 FAU FBL FLNA FURIN FZD1 G2E3 GAPDH GARS1 GART GJA1 GNA11 GNAI3 GOSR1 GTPBP4 H1-0 H2AX HERC5 HNRNPF HNRNPK HNRNPM HNRNPU HSPA4L HSPA5 HSPD1 HSPH1 IL13RA1 ILF2 IMMT ISYNA1 ITM2A ITM2C JAK1 KHNYN KTN1 LARS1 LMAN1 LMBRD1 LMNA LMNB1 LMNB2 MAP1B MAT2A MATR3 MCM6 MCM7 MFN2 MIB1 MSN MYH9 MYOF NAP1L1 NBR1 NDUFA1 NDUFA5 NEDD4 NEFH NF2 NQO1 NUP155 NUP205 NUP37 NUTF2 OTUB1 PABPC4 PACSIN3 PCBP2 PCM1 PDE8A PDIA4 PELO PGD PGK1 PGM2 PHB2 PHGDH PI4K2A PKM PLCD1 PLD1 PLIN3 PNMA1 POLR2B PPIA PPP1R10 PPP2R2A PRDX1 PRPF8 PSMA3 PSMB3 PSMC1 PSMC3 PSMD1 PSMD10 PSMD14 PSMD7 PTMS QPCTL RAB1A RABGEF1 RACK1 RAD18 RAD23A RAD23B RALA RBM14 RCN1 RECQL REEP4 REEP5 RHOC RNF169 RNPEP ROBO1 RPA1 RPA3 RPL11 RPL15 RPL18 RPL18A RPL23A RPL3 RPL30 RPL34 RPL35A RPL6 RPL7 RPLP0 RPS15 RPS15A RPS20 RPS3 RPS3A RPS4X RPS6 RPS7 RPS9 SARAF SCD SDCBP SEC61G SEC62 SELENOS SF3B2 SFPQ SLC12A4 SLC16A14 SLC16A3 SLC20A2 SLC2A13 SLC2A3 SLC38A1 SLC39A14 SLC4A7 SLC6A17 SLK SMCR8 SMIM11 SNAP23 SNX3 SP140L SPRY4 SQSTM1 SRSF1 SRSF7 STX18 STX4 STXBP3 SUMO2 SUV39H2 TAP2 TAX1BP1 TCP1 TECR TIMCC TIMM44 TMEM59L TMEM9B TNFAIP3 TOLLIP TPI1 TPM1 TPM4 TPR TRAFD1 TRIM28 TYK2 UBE2G1 UBE2T UBE4B UBQLN1 UBXN4 USP24 USP5 USP7 VAPA VAPB VCP VDAC3 VPS18 VPS33A WDR1 XRCC5 YARS1 YIF1A YIF1B YIPF3 YWHAZ ZC3H15 ZRANB2

Column: mmc6.xlsx-Intersection-upregulated_genes
Genes (886): A4GALT ABCC1 ABCC10 ABCG1 ABHD11 ABHD12 ABTB2 ACAD10 ACADVL ACSF2 ACVR1 ACVR1B ADARB1 ADGRB2 ADGRG1 ADIPOR1 ADPRM AFAP1 AFDN AFF3 AFTPH AKAP17A AKIP1 ALDH4A1 AMFR AMOTL1 ANAPC16 ANGEL1 ANKRA2 ANKRD33B ANKRD42 ANKZF1 ANO10 AP1G2 AP3M2 APH1A APTX AREG ARFGAP1 ARFGAP3 ARFIP2 ARHGEF18 ARHGEF2 ARID3B ARK2N ARL8A ARNT ASAP3 ASB3 ASB6 ASB7 ASCC1 ASCC2 ASTN2 ATF3 ATF7 ATG16L2 ATG4B ATP6V1E1 ATP6V1F AVPI1 B4GALT7 BAIAP3 BBC3 BBS5 BBS7 BCL10 BCL2L11 BCL2L13 BCL6 BCORL1 BEX2 BIRC2 BLOC1S3 BMP2 BPHL BRD3 BRF2 BSN BTG1 BTG3 C11orf68 C18orf32 C1orf198 C4B C9orf85 CALCOCO2 CAMLG CAPN5 CARMIL3 CASZ1 CBFA2T2 CCDC50 CCDC6 CCDC90B CCN1 CCNJL CCNK CCNL2 CCNT1 CDAN1 CDK5R2 CDK5RAP3 CDK9 CEP131 CEP164 CERS5 CFAP36 CFAP68 CFAP69 CHAD CHEK2 CHLSN CHMP1B CHMP4A CHMP5 CHMP7 CHST11 CLDND1 CLIP2 CLK3 CMTR1 COG5 COL6A1 COQ6 CORO6 COX15 COX6B2 COX7A2L CPEB4 CPNE1 CPSF4 CRAMP1 CRAT CRY2 CSF1 CSNK1A1 CSRNP2 CTC1 CTIF CUL9 CYB5R2 CYP1A1 CYSTM1 CYTH1 D2HGDH DAAM1 DACT1 DAP3 DAPK3 DCAF10 DCTN1 DCTN4 DCUN1D3 DDIT4 DDT DEDD2 DENND5A DGKQ DHDH DHRS12 DHRS3 DIABLO DLG5 DLGAP4 DNAJC1 DNAL4 DNASE1 DOP1B DQX1 DRAP1 DTX2 DUSP11 DUSP4 DUSP5 DVL3 EAF1 EAPP ECE1 EDEM2 EEF1A2 EEF2 EFNB1 EFR3B EGFL7 EIF2B2 EIF3F EIF3H EIF3L EIPR1 ELK1 ELL ELL2 EMC1 EMD EME1 EML2 EPHB4 EPOR ERN1 ERRFI1 ESS2 ETS2 ETV3 EZH1 FADS3 FAM131A FAM161A FAM222B FAM234A FAM234B FAM3A FAM50A FBF1 FBLIM1 FBXL12 FBXO38 FBXW11 FBXW4 FEZ1 FGFR1 FHIP1B FHIP2B FLNB FLYWCH1 FNBP1L FRA10AC1 FRMD5 FRS3 FTH1 GAB2 GABARAPL1 GABBR1 GADD45A GADD45B GAK GALE GAREM1 GATAD1 GCDH GDF15 GDI1 GINM1 GLIPR2 GMIP GNB5 GNPDA1 GNPTG GOLGA2 GOLGA5 GOLGA6A GON4L GOSR2 GPATCH2L GPC3 GPR108 GPRC5B GPSM1 GRAMD1A GRINA GRIPAP1 GRK5 GSDME GSS GTF2F1 GTF2IRD1 GTPBP1 GTPBP2 GUSB H3-3B HABP4 HAGH HARS2 HDAC11 HEBP1 HEMK2 HERPUD2 HEXD HINFP HIP1R HLA-B HLA-DMB HLA-E HLX HMBS HMG20A HMGCL HPCAL1 HPD HSF1 HYKK ICOSLG ID2 IDUA IER5 IFNGR2 IFT38 IGBP1 IL10RB IL6 INKA2 INTS15 IQSEC2 IRF1 IRF2BP2 IRF7 ITGB3 ITPKC ITPR1 JAG1 JMJD7-PLA2G4B JUN JUND KCNAB2 KCTD13 KCTD21 KDM4A KDM6B KDM7A KDSR KHDRBS3 KIF21B KIF3C KIF7 KLF10 KLF4 KLHL12 KLHL22 KLHL28 KLHL29 KPNA4 KRABD4 KSR1 LAMC2 LARP6 LDAF1 LETMD1 LGMN LIN7B LNX2 LPIN2 LPXN LRIG2 LRRC73 LRRC8E LRSAM1 LTA4H LTB LYRM1 LYRM9 LZTS3 MAD1L1 MAFF MAN2B1 MANBA MAP3K10 MAP4K4 MAPK11 MAPRE3 MARCHF5 MARK4 MAST3 MED15 MED20 MEF2D MEGF6 METRNL METTL22 METTL23 MFSD6 MIB2 MICA MIF4GD MIIP MKNK2 MKRN1 MLF1 MMP14 MNAT1 MOB2 MPND MPV17 MROH1 MRPL10 MRPL55 MSH5 MTA1 MTMR3 MXD1 MYCL MYLIP N4BP1 NACAD NAGLU NBPF1 NBR1 NCAM1 NCK2 NCOA7 NDRG1 NDUFV1 NECAB3 NEDD9 NELFE NFE2L1 NFKB2 NFKBIE NFRKB NGFR NGLY1 NIT1 NKD2 NKIRAS2 NOA1 NOB1 NOP53 NPDC1 NPIPA1 NPR3 NRBF2 NTN1 NUAK1 NUB1 NUMB NUPR1 NXN OARD1 OCRL OPTN ORMDL3 OSBPL10 OSBPL2 OSCAR OTUB2 OTUD1 OTUD7B OXA1L PAAF1 PABPC1 PABPC1L PACC1 PACS2 PARD3 PARM1 PARP6 PARS2 PCDH1 PCK2 PCLO PCNP PCNX2 PCSK1N PCYOX1L PDE6D PDGFA PDLIM7 PELI2 PELI3 PEX16 PEX19 PGAP6 PGS1 PHF1 PHF20 PHLDA1 PHLDB3 PHYH PIGF PIGL PIK3CD PIK3IP1 PIM1 PIP5K1A PITPNM1 PJA1 PLA2G15 PLA2G4C PLAU PLBD2 PLCG1 PLCG2 PLD3 PLEKHF1 PLEKHG1 PLEKHG5 PLEKHH2 PLEKHM2 PLXNA3 PMM1 PNPLA2 PNRC1 POC1B POFUT2 POLL POLR1D POLR3GL POPDC1 PORCN PPCS PPM1M PPME1 PPOX PPP1R12C PPP1R15A PPP1R18 PPP1R2 PPP1R26 PRAF2 PRAG1 PRKAB1 PRKAG1 PRKCZ PROX1 PRR3 PRRC2B PSAP PTGES PTGS2 PTPRH QSOX1 R3HDM2 R3HDM4 RAB24 RAB5C RAB6A RABGAP1 RACK1 RAD54L2 RARS1 RASA3 RBCK1 RBM20 RBMX2 RCCD1 RELB RELL1 RETREG2 REXO2 RFNG RFX3 RGL1 RGS12 RGS20 RHBDD2 RHBDF1 RHBDF2 RHOU RILPL1 RIOK3 RMND1 RND1 RNF123 RNF141 RNF146 RNF149 RNF181 RNF215 RNF41 ROR2 RPAIN RPL10 RPL10A RPL11 RPL12 RPL13 RPL13A RPL15 RPL18 RPL18A RPL23A RPL26 RPL27 RPL28 RPL32 RPL36 RPL37 RPL37A RPL4 RPL8 RPL9 RPLP0 RPLP1 RPS15A RPS17 RPS18 RPS20 RPS21 RPS25 RPS27 RPS3 RPS3A RPS5 RPS6 RPS6KA2 RPS8 RPS9 RPUSD3 RRAS RUSF1 RWDD2B RYK SACK1G SAMD4A SAMTOR SARS1 SAT1 SAT2 SBF1 SCAP SCNM1 SCRIB SCYL1 SDC4 SDE2 SDHAF4 SDSL SEC22A SEC23B SEC61A2 SEL1L3 SEPHS2 SERPINE1 SERPINI1 SERTAD2 SESN3 SETD3 SETD9 SEZ6L2 SGSM3 SGTB SH3BP4 SH3D19 SH3PXD2B SH3RF3 SHARPIN SHC2 SIN3B SINHCAF SIPA1L2 SIRT3 SLAIN2 SLC12A4 SLC12A7 SLC17A7 SLC22A15 SLC25A29 SLC25A39 SLC25A42 SLC35A2 SLC35D4 SLC35G2 SLC41A1 SLC43A2 SLFN5 SLU7 SMAD3 SMIM29 SMOX SMYD3 SNAP47 SNIP1 SNPH SNRNP27 SNX17 SNX24 SORBS1 SPAG4 SPATA7 SPSB3 SPTLC1 SQSTM1 SRGAP2 SRGAP2B SRGAP2C SRGAP3 SRPK2 ST3GAL3 STAMBP STAT5B STIM1 STIMATE STK36 STRADA STRIP1 STX12 STX16 STX3 STX5 STX6 STXBP1 STYXL1 SUPT7L SURF1 SUSD6 SVIL SYF2 SYNGR3 TAF10 TAF12 TAF13 TAF3 TAOK3 TAP1 TBC1D10A TBC1D16 TBC1D9 TBC1D9B TEAD3 TERF2IP TESK1 TESK2 TFG TGIF1 THNSL1 TICAM1 TIMM29 TLCD5 TLL2 TM9SF4 TMBIM1 TMCC2 TMCC3 TMEFF1 TMEM116 TMEM134 TMEM14C TMEM163 TMEM182 TMEM187 TMEM256 TMEM52 TMEM91 TNC TNF TNFAIP3 TNFAIP8 TNFRSF10B TNFRSF19 TNFRSF21 TNIP1 TNK2 TNKS TOM1 TP53 TPCN1 TPT1 TRAPPC6A TRAPPC9 TRIM62 TRIM68 TRIP10 TRPM4 TSC22D3 TSLIG3C TTC12 TTC7B TTC9C TTLL1 TTYH2 TUBB2B TUBGCP6 TUFT1 TUT1 UBA52 UBE2E2 UBE2H UBR4 UBTD1 UBXN1 UFM1 ULK1 UPP1 USP19 USP20 USP4 VAMP4 VAT1 VAV2 VCF1 VIPAS39 VPS11 VPS16 VPS33B VPS37A VPS37D VPS39 WARS1 WBP1 WDR47 WDR86 WDR90 WIPF1 WIPI1 WIPI2 WSCD1 XAB2 XPC XPNPEP1 XPR1 YBX3 YEATS2 YIPF3 YJU2B YPEL1 YPEL5 ZBTB17 ZC3H3 ZC3H6 ZCWPW1 ZDHHC24 ZDHHC8 ZDHHC9 ZER1 ZFAND3 ZFP36 ZFP90 ZFPL1 ZFYVE1 ZFYVE28 ZKSCAN1 ZKSCAN4 ZMAT2 ZMIZ2 ZMYM5 ZNF12 ZNF133 ZNF134 ZNF14 ZNF140 ZNF16 ZNF182 ZNF184 ZNF19 ZNF197 ZNF2 ZNF211 ZNF212 ZNF251 ZNF264 ZNF275 ZNF28 ZNF3 ZNF304 ZNF316 ZNF319 ZNF329 ZNF333 ZNF343 ZNF385C ZNF404 ZNF408 ZNF420 ZNF496 ZNF500 ZNF548 ZNF549 ZNF550 ZNF558 ZNF561 ZNF579 ZNF581 ZNF584 ZNF585A ZNF597 ZNF615 ZNF627 ZNF684 ZNF691 ZNF7 ZNF70 ZNF706 ZNF746 ZNF773 ZNF775 ZNF79 ZNF865 ZNRF1 ZRANB1 ZRANB3 ZSCAN2 ZSCAN21 ZSCAN26 ZSWIM6 ZSWIM8 ZUP1 ZYX

Column: mmc6.xlsx-Intersection-downregulated_genes
Genes (859): ABCC4 ABLIM1 ABR ACACB ACAT2 ACLY ACOT1 ACOT2 ACTB ACTR3 ACTRT3 ADGRA3 ADI1 ADNP AGA AGFG2 AGL AGPS AHSA1 AIFM1 AKT2 ALCAM ALDOA ALG14 ALG5 AMD1 AMPD2 ANAPC15 ANK3 ANKRD10 ANKRD13C ANKRD50 ANKRD52 ANLN ANP32A ANP32E ANTXR1 ANXA11 ANXA2 AP1G1 AP1M2 AP4B1 AP5M1 APBA2 API5 APIP ARHGAP1 ARHGAP11A ARHGAP21 ARHGAP23 ARHGAP33 ARHGEF11 ARID1A ARL5A ARMC7 ARPC5 ARSB ASPM ASRGL1 ASTE1 ATF5 ATP11C ATP2A2 ATP5F1A ATP5F1E ATP5MC3 ATP5MF ATP5MG ATP5PB ATP6V1E2 AURKA B3GLCT B4GALNT1 B9D2 BAG2 BAG5 BAHCC1 BCAT1 BCO2 BICC1 BPNT2 BPTF BRCC3 BRD7 BTBD7 BUB1 C1GALT1C1 C1QTNF9B C2CD2 C4orf46 CACYBP CALM3 CALR CALU CAMK1D CAMK4 CAPZA1 CARS2 CASP2 CBR1 CBR4 CBX3 CBX5 CC2D2A CCDC121 CCDC28B CCDC74A CCDC74B CCN3 CCNA2 CCNB1 CCNE2 CCNF CCR1 CCT5 CD37 CD58 CDC42 CDCA3 CDCA7 CDH16 CDK2AP1 CDK3 CENPC CENPF CENPK CEP15 CEP162 CFH CFI CFL2 CHD3 CHD4 CHML CHMP2B CIPC CISD1 CLTC CMPK1 CNOT11 CNOT7 CNTF CNTRL COMMD9 COMTD1 COPS4 COQ3 COQ7 COX11 COX16 COX6B1 CPSF6 CRELD2 CRYZ CSGALNACT1 CSTF2 CTDSP2 CTDSPL CTNNA1 CTSC CUL1 CUL2 CYB561 CYB5A CYB5B CYP51A1 DAG1 DARS2 DAZAP2 DBF4 DBI DBNDD1 DCAF6 DCDC2 DDX6 DENND2B DEPDC1 DEPDC1B DFFB DGCR8 DHCR7 DHFR DHX9 DIAPH1 DIPK2A DIS3L DLAT DLGAP5 DMD DNAH5 DNAJA1 DOCK8 DPAGT1 DYNC1LI1 DYNC2I2 DYNLL1 E2F2 E2F8 ECHDC1 ECHDC2 ECT2 EEF1E1 EFNA2 EFNA5 EIF1AX EIF2B1 EIF4E EIF4E2 EIF4G1 EIF4G2 ELP5 EML3 EMP2 ENO1 ENOSF1 EPB41L2 EPM2AIP1 ERCC6L ERGIC2 ERO1A ETFDH ETV1 EXOC5 EXOSC6 EYA4 EZH2 FAABTP FADS1 FADS2 FAIM FAM133A FAM20B FAM217B FAM78A FAM81A FANCC FANCL FASN FBXL3 FCF1 FCHO1 FDPS FERRY3 FGF18 FHOD1 FNTB FRK FUBP1 FUNDC2 FUS FXN FZD1 FZD2 FZD6 GABPA GABPB1 GABPB2 GABRR2 GAPDH GAS2L3 GATD1 GFOD1 GGA2 GGH GINS2 GJA1 GLRX GLRX3 GMFB GOLM1 GPC6 GPD2 GPLD1 GPNMB GPSM2 GPX8 GTF2I GTF3C6 GTSE1 H1-2 H2AC6 H2AZ1 H2AZ2 H3-3A HACL2 HADHA HBS1L HCFC1 HDGFL3 HECTD1 HIBCH HMGA2 HMGB1 HMGB2 HMGB3 HMGCS1 HMGN1 HMGN2 HMGN3 HMGN5 HNRNPA1 HNRNPA1L3 HNRNPA2B1 HNRNPA3 HNRNPL HNRNPM HNRNPR HNRNPU HNRNPUL1 HOXB4 HOXD8 HPF1 HPGD HSBP1 HSBP1L1 HSP90AA1 HSPA14 HSPA4 HSPA8 HSPD1 HSPE1 HSPH1 HTATSF1 HTR2B IARS2 ICMT IDE IDO1 IFITM2 IGFLR1 IKBKE IKZF4 IL17RB INAVA INCENP INSIG1 IPO9 IRAK1 IRS1 ISOC1 ISOC2 ITGB1BP1 ITGB5 ITSN1 JADE1 JADE2 JAM3 JRK KANK2 KANSL1L KCNAB1 KCNH3 KCNK5 KCNQ4 KCTD9 KDM1A KDM8 KHDRBS1 KIAA1143 KIF11 KIF14 KIF20A KIF4A KIRREL1 KMT5B KPNB1 LANCL2 LARP7 LDAH LDHA LDHB LDLR LEMD3 LEO1 LIMD1 LIN28B LIN9 LMNB1 LNP1 LNPEP LPGAT1 LPIN1 LRFN3 LRP8 LRRC45 LSM3 LSS LUM LYAR LZIC MAGOHB MAIP1 MANEA MAP2K6 MAPK14 MAT2A MAZ MBLAC1 MBNL1 MCM3 MCM4 MCM6 MCM9 MCUB MCUR1 MDGA2 MECOM MED31 MEIOC MEIS1 MEIS2 MEOX1 MESD METAP1D METAP2 METTL3 MEX3A MFAP2 MFAP3L MFSD1 MKI67 MMACHC MMP3 MORF4L1 MORF4L2 MPC2 MPP2 MPRIP MRPL47 MRPL50 MRPL51 MRS2 MSL3 MSRB3 MST1R MTBP MTHFD1 MTHFD2L MTMR1 MTUS1 MVK MYH10 MYL6 NAA35 NAA38 NAALADL2 NAGPA NAT14 NBEAL2 NCAPD2 NCAPD3 NCAPG NCAPG2 NDC1 NDC80 NDRG3 NDUFA5 NDUFA9 NDUFAB1 NDUFC1 NDUFS1 NDUFS5 NDUFV2 NELFCD NES NF2 NFIC NFS1 NIF3L1 NIPA2 NIPAL2 NOSTRIN NPEPPS NR2F6 NRAS NRDE2 NREP NRG4 NSD1 NSMAF NSMCE4A NT5DC2 NUCKS1 NUDCD2 NUDT3 NUDT9 NUF2 NUMA1 NUP160 NUP50 NUP88 NUTM2G NXT2 OAT OGDH OLFML1 OPA1 ORC4 OSGEPL1 PAFAH1B3 PAICS PANK2 PAPOLA PARP1 PBK PC PCDH10 PCDH9 PCLAF PCNT PCNX4 PCOLCE2 PCSK6 PCYOX1 PDCD6IP PDHB PDK2 PDXK PEBP1 PEX3 PGAM1 PGK1 PGRMC1 PHACTR2 PHF14 PHF19 PHF23 PHTF1 PHTF2 PI4KA PIF1 PIGW PIP4K2B PKN3 PKNOX1 PLCH1 PLCXD1 PLEKHG2 PLK1 PLPBP PLRG1 POFUT4 POGLUT3 POLA1 POLR2B POLR3B POLR3G POP1 POU5F1 PPIA PPIP5K2 PPP1CC PPP1R1B PPP1R3G PPP2CA PPP2R1A PPP2R3C PPP4R1 PPT1 PRC1 PRDM10 PRDM11 PRDM15 PRDX1 PRG4 PRKAR2B PRKCA PRKD1 PRKD3 PRKG1 PRMT6 PRR11 PRR12 PRR19 PRXL2A PSMA2 PSMA3 PSMA4 PSMA5 PSMB2 PSMC1 PSMC2 PSMC6 PSMD1 PSMD11 PSMD12 PSMD14 PSMD2 PSMD5 PSMD6 PSMD7 PSRC1 PTGES3 PTMA PTOV1 PTPA PTPRM PTRHD1 PUDP PWWP3A PYROXD2 RAB17 RAB34 RAC1 RACGAP1 RAD21 RAD51D RAP2C RASSF5 RBBP4 RBBP7 RBM12 RBM12B RBM14 RBM3 RBMX RBMXL1 RBPMS RBX1 RCC1L RCC2 RCN2 RDH11 REEP1 REEP3 REEP5 RERE RESF1 RFXAP RHOBTB1 RIC8B RIN3 RIPOR3 RMDN2 RMND5A RNF168 RPA1 RPL36AL RPP25 RRM1 RRM2 RSU1 RTKN RTL8B RTN4IP1 SALL4 SAPCD2 SATB1 SBSPON SCFD2 SEC23IP SELENOT SEM1 SEPHS1 SEPTIN11 SEPTIN2 SEPTIN7 SERGEF SESTD1 SETBP1 SETD1B SH2D4A SH3RF2 SHLD3 SHMT1 SIX5 SKA2 SKIDA1 SKP1 SKP2 SLC10A4 SLC22A5 SLC25A13 SLC25A21 SLC25A23 SLC27A2 SLC27A3 SLC35B4 SLC35G1 SLC39A8 SLC44A1 SLC4A1AP SLC6A16 SLC6A6 SLC8A1 SMAD6 SMARCA1 SMC2 SMC3 SMPDL3A SMS SMYD2 SNRNP25 SNRNP35 SNRPD1 SNRPF SNX5 SNX7 SOD1 SORD SORT1 SOWAHA SPAG5 SPC25 SPCS3 SPPL2A SPRY1 SPTB SPTBN2 SQLE SREBF1 SRI SRRT SRSF2 SRSF6 SRSF8 SS18L2 SSBP2 ST7 STAG1 STARD7 STMN1 STMP1 STOM STS STT3B STXBP4 SUB1 SUCLA2 SUCLG1 SUMO1 SUMO3 SYCP2 SYDE1 TACR2 TANGO6 TARDBP TCF19 TCF4 TCF7L2 TDP1 TEAD1 TEAD2 TENM3 TENT5A TESMIN TGFB2 TGFBRAP1 TGIF2 THBS1 TIMCC TLN1 TMCO1 TMEM102 TMEM106C TMEM109 TMEM164 TMEM168 TMPO TMT1B TMTC1 TNNC1 TNRC18 TNRC6A TOMM40L TOR1AIP1 TPGS2 TPM1 TRA2A TRA2B TRIM14 TRIM52 TRMT2B TRNAU1AP TRPS1 TSLIG3A TSLIG3B TSPAN12 TSPAN14 TSPAN4 TTC38 TTK TUBB TUBGCP3 TUBGCP4 TUBGCP5 TXNDC15 TXNDC17 TXNDC5 TXNL1 TYMS TYW3 U2SURP UBAP2L UBB UBE2E3 UBE2J1 UBE2N UBE4B UBR7 UBTF UBXN2B UBXN8 UFC1 UHRF1 UMPS UQCR10 USF3 USP22 USP7 UTRN UXS1 VCP VDAC3 VEPH1 VPS29 VPS33A VPS50 VPS52 VSIG10 WASHC5 WDR33 WDR6 WDR76 WWP2 XRCC5 XRCC6 YLPM1 YWHAB YWHAE YWHAQ YWHAZ ZBED2 ZBTB14 ZBTB44 ZC3H12B ZC3H13 ZC3HAV1L ZCCHC10 ZDHHC2 ZDHHC20 ZFAT ZFHX4 ZHX1 ZMYND11 ZNF132 ZNF326 ZNF33A ZNF341 ZNF367 ZNF37A ZNF407 ZNF573 ZNF618 ZNF708 ZNF713 ZNF888 ZW10 ZWINT
